Source: Rummagene, which extracts columns of genes from supplementary tables. Genes are given as human symbols even where the study used another organism, and not in the table's order.

Genes (6): EZH2, CDA, KDM1A, HDAC9, HDAC6, DNMT1
Column: cancers-15-03076.pdf-3-Unnamed_3

Paper: PMC10295869
